Paper: PMC4052925
Source: Rummagene, which extracts columns of genes from supplementary tables. Genes are given as human symbols even where the study used another organism, and not in the table's order.

Column: 1471-2148-14-114-S1.pdf-0-Chlorotype
Caption: Out of the two cpDNA regions sequenced in F. suspensa (**1**)  Additional file 1Chloroplast DNA sequence polymorphisms detected in two intergenic spacer (IGS) regions of F. suspensa identifying thirteen chlorotypes (C1–C13). All sequences are relative to the reference haplotype C1. Numbers 1/0 in sequences denote presence/absence of length polymorphism, identified by superscript letter (a, b, c)  Click here for file
Genes (7): C2, C3, C4A, C5, C6, C7, C9
